Paper: PMC6888566
Gene lists read by software from the paper's tables and supplementary files (Rummagene). Names were converted to human gene symbols, whatever the organism studied; row order is not kept.

Column: ijms-20-05525.nxml--Gene_Symbol
Genes (9): LRP5, WNT5A, ROR2, SFRP4, LRP4, PORCN, RSPO2, SOST, WNT1
